Paper: PMC6170713 (part 1 of 2)
Gene lists read by software from the paper's tables and supplementary files (Rummagene). Names were converted to human gene symbols, whatever the organism studied; row order is not kept.

Column: NIHMS1501646-supplement-Sup_Table_2.xlsx-20_down-regulated_genes-Genes
Caption: and PARD3B were the upregulated genes that showed statistical significance in all three analyses (**Table S2**)
Genes (20): APBB1IP ASPH B4GALT5 CPEB2 CTSC DDIT4 FADS2 FMNL2 GUCY1B1 IDH1 KCNJ2 MAP1LC3C MBNL1 OSGIN2 PLAC8 PLEKHA5 PNRC1 RFX7 SLC7A11 TMEM87A

Column: NIHMS1501646-supplement-Sup_Table_2.xlsx-26_up-regulated_genes-Genes
Caption: and PARD3B were the upregulated genes that showed statistical significance in all three analyses (**Table S2**)
Genes (26): ADAMTS16 AK3 C1orf116 C3orf52 CAPN2 CCN2 CDC42EP3 CHMP4C CRY1 CTNNAL1 DNAJC6 DNMBP GADD45A GPD1L HABP4 KCTD6 KLF5 LMCD1 PALLD PARD3B PDE1A SH2D3A SH2D4A SHROOM3 STAC TACC2

Column: NIHMS1501646-supplement-Sup_Table_1.xlsx-187_down-regulated_genes-ABCC2
Caption: 187 BAP1-downregulated genes with BAP1-dependent H2Aub reduction in both gene sets (Fig. 1f and **Table S1**)
Genes (176): ACO2 ADGRA3 ADGRL2 AFMID AFP AK5 AKAP7 AKR1C1 ALCAM ALDH1A1 APBB1IP ASPH ATP5MC3 ATP6V1A B4GALT5 BAZ2B BBS12 BCAR3 BCL2L13 BCL9 BHMT2 CA2 CAMK2D CAVIN2 CCDC28A CDK19 CDKL1 CERT1 CHPT1 CLCN3 CLSTN1 CMBL COL4A3 COL4A4 CPEB2 CREBRF CREG1 CRYL1 CTSC DDIT4 DDX17 DIPK2A DNAJB4 DOK6 EGF EML4 ENPEP ENTPD5 EPB41L4A EPC1 ERMAP FADS2 FBXL5 FMNL2 FPGT FRAS1 FRYL GALM GBE1 GCLC GK GLUD1 GOLM2 GOLPH3L GOT1 GRB14 GUCY1B1 GULP1 HDIP1 HELQ HERPUD1 HIPK3 HOMER1 HS2ST1 HSPA4L HTR2B IDH1 KBTBD7 KCNJ16 KCNJ2 KIAA1958 KIF21A KLHL14 KLHL24 KLHL4 LIN7A MANEA MAP1LC3C MAP2K6 MAP7 MARF1 MBNL1 MED18 MEGF9 METTL9 MIA2 MMAA MOB1B MOB3B MPC1 MSRA NBEAL1 NCKAP1 NET1 NFE2L1 NFIB NOVA1 NR1H4 NR5A2 OGDH OSBPL8 OSGIN2 PAPPA PARS2 PDSS2 PELI2 PHF8 PHYH PIK3R1 PLAC8 PLEKHA5 PLXDC2 PNRC1 PPARGC1A PPM1B PREPL PRKAR2B PTGR1 RAB3IP RASSF8 RBM15 RBM47 RERE RFX7 RRAGC RTN4 RUFY3 SEMA5A SGK2 SHROOM4 SIK3 SIPA1L1 SLC12A6 SLC17A3 SLC25A30 SLC2A2 SLC39A8 SLC3A1 SLC44A1 SLC4A4 SLC7A11 SLC7A7 SPTLC3 STX3 SWT1 TFEC TM7SF3 TMEM87A TMT1A TMTC3 TNKS TNRC6B TOMM70 TPD52L1 TPP1 TSHZ1 UGT1A9 UNK WBP1L WDR19 YOD1 ZMAT3 ZNF697 ZNF770 ZNF852 ZYG11B

Column: NIHMS1501646-supplement-Sup_Table_1.xlsx-354_up-regulated_genes-ABHD2
Caption: 187 BAP1-downregulated genes with BAP1-dependent H2Aub reduction in both gene sets (Fig. 1f and **Table S1**)
Genes (333): ABL2 ABLIM3 ACBD7 ACSL4 ACSM5 ADAMTS16 ADAT2 AHR AK3 AKR1B1 AKT3 ALPK2 AMIGO2 AMOTL1 ANKRD1 ANXA1 APH1B APOL1 APOL2 APOL6 ARL4D ATF3 AVPI1 AZIN1 BAAT BAMBI BBS7 BCHE BCL6 BEST3 BIRC3 C12orf75 C1orf116 C21orf91 C3orf52 C5 CALCR CAPN2 CAV1 CCDC112 CCDC149 CCDC85B CCN1 CCN2 CD109 CD44 CD70 CD74 CD83 CDC42EP3 CDCA7 CDH17 CFH CFI CHMP4C CHST10 CHST7 CITED2 CLDN1 CMSS1 CP CROT CRY1 CTNNAL1 CTSS CXCL8 CYB5A CYLD CYRIA DAB2 DDX60 DIAPH3 DKC1 DNAJC6 DNMBP DOP1B DPYD DSCC1 DSP DTL DUSP10 DUSP16 DUSP6 E2F7 EEIG2 EHBP1 EIF2AK4 ELK3 ERI1 ERRFI1 ETS2 EVA1A EXT1 F2 F3 FABP5 FAM114A1 FKBP14 FKBP7 FLYWCH2 FOSL1 FRMD5 FTSJ1 FZD6 GADD45A GALNT7 GBP2 GBP3 GCA GDAP1 GEM GEMIN5 GLI3 GLO1 GNAI1 GNG11 GNG12 GPCPD1 GPD1L HABP4 HACE1 HERC6 HIVEP1 HLA-B HMGA2 HPS3 HSPBAP1 HYCC1 IER3 IER5 IFI16 IFI44 IFI44L IFIH1 IFIT1 IFIT2 IFIT3 IFT56 IFT57 IL1A INPP5F INSIG2 IRS1 ITGA1 ITGB6 JCAD JUN KCTD6 KDM5B KIF18A KLF5 KLF6 KLF7 KMO LACTB LANCL1 LEPROT LHFPL6 LIPH LMCD1 LRIG3 LRP12 LYST MAML2 MAP3K20 MBOAT1 ME3 MICAL2 MLKL MMD MMP7 MOSPD1 MOXD1 MPZ MR1 MSRB3 MT2A MTMR6 MTUS1 MYADM MYBL1 MYL12A NABP1 NFE2L3 NIPAL3 NMI NMT2 NOC3L NOTCH2 NTN4 NUAK1 OGFRL1 OPN3 OSMR P3H2 PALLD PAM PAPSS2 PARD3B PARP14 PDE1A PGBD1 PHLDA1 PKIG PKP2 PLAAT4 PLAUR PLCB4 PLEK2 PLEKHA8 PLK2 PLOD2 PLSCR1 PM20D2 PMAIP1 PML POLR1F PPM1D PPME1 PPP2R3A PPRC1 PRAG1 PRNP PROS1 PRPS1 PRSS23 PRTG PSD3 PTDSS1 PTX3 PUS7 RAB11FIP1 RAB32 RAB8B RASEF RBMS3 RCAN3 RFXAP RGS2 RGS22 RHOBTB3 RIGI RIN2 RRP12 RRP15 RRS1 RTL8C RUNX2 SAMD9L SAT1 SCN9A SDC4 SEMA3A SEMA3C SEMA4B SERTAD2 SERTAD4 SH2D3A SH2D4A SH3BP5L SHISA2 SHOC1 SHROOM3 SLC19A2 SLC25A24 SLC25A37 SLFN11 SNAI2 SORBS1 SORBS2 SPARC SPDL1 SPRED1 SPX SRI SRPX2 STAC STK17A STOM STOML1 STPG1 TACC2 TANK TBC1D2 TBCEL TFPI2 TGFA TGFB2 TLR3 TLR4 TM4SF1 TM4SF4 TMEM178B TMEM65 TMSB4X TNFRSF10C TNFRSF21 TNFRSF9 TNFSF10 TPM1 TRAM1 TRIM22 TRIM6 TRIM9 TRIP10 TSEN15 TSPAN15 TTLL7 TXNDC16 UACA UAP1 UBE2D1 UBE2J1 UPP1 VAMP5 VANGL1 VAV1 VCAM1 VCL VEGFC WDR35 WRN ZBTB38 ZC2HC1A ZC3HAV1 ZNF217 ZNF286A ZNF436 ZNF488 ZNF566 ZNF670 ZNHIT6 ZSWIM6

Column: NIHMS1501646-supplement-Sup_Table_5.xlsx-Fig1_FigS1-Unnamed_32
Caption: Source data for Fig. 1, 2 and Supplementary Fig. 1 have been provided as **Supplementary Table 5**
Genes (891): ABHD2 ABL2 ABLIM3 ABTB2 ACBD7 ACP5 ACSL4 ACSL5 ACSM2B ACSM5 ACTB ACTG1 ACTN1 ADA ADAMTS1 ADAMTS12 ADAMTS16 ADAMTSL3 ADAP2 ADAT2 ADD2 AFAP1 AFAP1L1 AFAP1L2 AFF3 AGT AHR AK3 AKR1B1 AKT3 ALPK2 AMIGO2 AMOTL1 AMPD2 ANGPTL4 ANKRD1 ANKRD2 ANKRD33B ANTXR1 ANXA1 ANXA3 APCDD1L APH1B APLP1 APOL1 APOL2 APOL6 ARHGAP10 ARHGAP23 ARHGAP26 ARHGAP31 ARHGEF6 ARL4D ARRB1 ASAP1 ASPHD1 ATF3 ATP8A2 AVPI1 AXL AZIN1 B3GNT5 BAAT BACE2 BAMBI BAP1 BASP1 BBS7 BCHE BCL3 BCL6 BDNF BEST3 BIRC3 BLVRA BMAL2 BMP1 BMP2 BOK C11orf24 C11orf68 C12orf75 C19orf33 C1orf115 C1orf116 C21orf91 C3 C3orf52 C5 CA13 CABLES2 CADM4 CALCR CALD1 CAMK2N1 CAPN2 CARD10 CASP7 CAV1 CAVIN1 CAVIN3 CBARP CCDC112 CCDC149 CCDC80 CCDC85B CCDC86 CCL5 CCN1 CCN2 CCND1 CCNE1 CCNYL1 CD109 CD44 CD47 CD70 CD74 CD82 CD83 CDC42EP1 CDC42EP2 CDC42EP3 CDCA7 CDH17 CDK15 CDK18 CDR2L CEACAM19 CEBPB CEP250 CFAP263 CFAP95 CFH CFI CHMP4C CHPF CHST10 CHST3 CHST7 CHSY1 CITED2 CLDN1 CLMN CLSTN2 CMSS1 CMTM3 CNFN CNN2 CNTRL COL12A1 COL5A1 COL6A2 COL7A1 COL9A2 COLGALT1 COTL1 CP CPE CPQ CRIM1 CRISPLD2 CROT CRY1 CSF1 CSRP2 CTIF CTNNAL1 CTSS CTSV CXCL8 CYB5A CYLD CYP1B1 CYRIA CYTH3 DAB2 DDX21 DDX60 DEPP1 DES DGAT2 DGKZ DHRS9 DIAPH3 DKC1 DKK3 DLC1 DLX1 DNAH5 DNAJC6 DNMBP DOCK2 DOP1B DPYD DPYSL3 DRAP1 DSCC1 DSP DTL DTX2 DTX3L DUSP1 DUSP10 DUSP16 DUSP6 DYSF E2F7 ECM1 EEIG2 EEPD1 EFHD2 EFNB2 EHBP1 EHBP1L1 EHD1 EIF2AK4 ELF4 ELK3 EMP3 ENC1 ENPP1 ENTPD1 EPAS1 EPHA2 ERGIC1 ERI1 ERRFI1 ETS1 ETS2 EVA1A EXT1 EZR F2 F2R F2RL2 F3 FABP5 FADS3 FAM110A FAM114A1 FAM229B FAM234B FAM86B1 FAXC FBLN5 FCHO1 FGB FGF13 FHIP1A FHL2 FHL3 FHOD1 FJX1 FKBP14 FKBP5 FKBP7 FLG FLNA FLYWCH2 FMNL1 FOLR1 FOSL1 FRMD4A FRMD5 FRMD6 FSCN1 FSTL3 FTSJ1 FUCA1 FURIN FUT4 FZD6 GAB1 GABRE GADD45A GADD45B GALNT6 GALNT7 GAS6 GBP1 GBP2 GBP3 GCA GCNT1 GDAP1 GEM GEMIN5 GFRA1 GGH GLDC GLI3 GLIPR2 GLO1 GLP2R GM2A GNAI1 GNB4 GNG11 GNG12 GNG4 GOLGA7B GPCPD1 GPD1L GPR161 GPRC5A GPRIN1 GRB10 GSDME GUCA1C HABP4 HACD4 HACE1 HBEGF HDAC9 HEBP2 HECA HERC6 HES1 HES4 HHAT HIVEP1 HK1 HLA-B HMGA2 HPD HPS3 HPSE HRH1 HSPBAP1 HSPG2 HYCC1 IER2 IER3 IER5 IFFO2 IFI16 IFI27L2 IFI44 IFI44L IFI6 IFIH1 IFIT1 IFIT2 IFIT3 IFT56 IFT57 IFT81 IGFBP3 IGFBP6 IGSF23 IL11 IL13RA1 IL15RA IL1A IL1R2 IL32 IL4R IL7R INHBA INPP5F INSIG2 IRAK2 IRF1 IRS1 IRS2 ISG15 ITGA1 ITGA3 ITGA5 ITGB1BP1 ITGB6 ITPR1 ITPRIP JCAD JPH1 JPH2 JUN JUNB KCNH1 KCNN4 KCTD6 KDM5B KIAA0930 KIF18A KIF3C KLF10 KLF16 KLF4 KLF5 KLF6 KLF7 KLHL26 KLHL29 KLK6 KMO KREMEN1 KRT18 KRT19 KRT8 KSR1 L1CAM LACC1 LACTB LANCL1 LAPTM5 LARP6 LBP LCN2 LDLRAD3 LDLRAP1 LDOC1 LEPROT LFNG LGALS3 LHFPL6 LIPH LMCD1 LMO4 LOXL2 LOXL4 LPCAT1 LPGAT1 LRIG3 LRP12 LRRN4 LYAR LYST MAFF MAMDC2 MAML2 MAP1B MAP1S MAP2K3 MAP3K14 MAP3K20 MAP7D2 MAP9 MB21D2 MBOAT1 MCAM MCTP1 MDGA1 ME3 MEAK7 MFGE8 MFSD2A MGAT5B MICAL2 MIDN MIMS2 MISO1 MLF1 MLKL MLXIP MMD MMP15 MMP7 MOSPD1 MOXD1 MPHOSPH6 MPP1 MPRIP MPZ MR1 MROH6 MSRB3 MT1X MT2A MTHFD1L MTMR6 MTSS2 MTURN MTUS1 MVB12B MXRA7 MYADM MYBL1 MYC MYH9 MYL12A MYLK MYO1B MYOF NABP1 NAGA NALF2 NATD1 NAV2 NCOR2 NDST1 NDUFAF2 NECTIN2 NEDD4 NEDD9 NEXN NFE2L3 NFIX NFKB2 NFKBIE NFKBIZ NGF NIBAN1 NIPAL2 NIPAL3 NLE1 NLRC5 NMI NMT2 NNMT NOC3L NOD1 NOLC1 NOTCH2 NTN4 NUAK1 OAS3 OASL OGFRL1 OPN3 OSMR OXCT1 P3H2 PADI1 PADI3 PAIP2B PALLD PALM2AKAP2 PAM PAPSS2 PARD3 PARD3B PARP12 PARP14 PDE1A PDGFB PDGFRB PDK3 PDLIM1 PDLIM7 PDZK1IP1 PEA15 PEAR1 PFKFB4 PGBD1 PGBD5 PGM2 PHETA1 PHEX PHLDA1 PHLDA2 PIK3AP1 PIM1 PJA1 PKIG PKP2 PLAAT4 PLAT PLAU PLAUR PLCB4 PLCXD2 PLEC PLEK2 PLEKHA8 PLEKHG4 PLEKHH2 PLK2 PLK3 PLOD2 PLSCR1 PM20D2 PMAIP1 PMEPA1 PML PMP22 POLR1F POMGNT2 PPA1 PPFIA3 PPM1D PPME1 PPP1R15A PPP2R3A PPRC1 PRAG1 PRCP PRKAG2 PRKCD PRKCE PRNP PROS1 PROSER2 PRPS1 PRR5L PRSS23 PRTG PRXL2A PSD3 PSG4 PSG5 PSG6 PSMB10 PSMB9 PTDSS1 PTGES PTGFRN PTPN9 PTPRF PTX3 PUM3 PUS7 PVR PYGL RAB11FIP1 RAB20 RAB27B RAB32 RAB42 RAB8B RAC2 RAI14 RALA RAP2B RARG RASA3 RASEF RBFOX3 RBMS3 RCAN1 RCAN3 RCN1 RFTN1 RFXAP RGS2 RGS22 RGS5 RHBDF2 RHOB RHOBTB3 RHOU RIGI RIN1 RIN2 RIPOR1 RNASET2 RND3 ROBO1 ROR1 RPIA RRAS RRP12 RRP15 RRS1 RTL8C RTN2 RTN4R RTP4 RUNX1 RUNX2 RXYLT1 S100A2 S100A3 S1PR1 SAMD12 SAMD4A SAMD9L SAT1 SBK1 SCAPER SCARA3 SCN8A SCN9A SCPEP1 SDC4 SEMA3A SEMA3C SEMA4B SEMA4F SEMA7A SERPINE1 SERPINE2 SERTAD2 SERTAD4 SEZ6L2 SGMS2 SH2B3 SH2D3A SH2D4A SH2D5 SH3BP5L SHISA2 SHISAL1 SHOC1 SHROOM3 SIK1 SIMC1 SINHCAF SIX1 SLC10A3 SLC12A4 SLC15A4 SLC16A2 SLC18B1 SLC19A2 SLC25A15 SLC25A24 SLC25A37 SLC25A43 SLC26A2 SLC26A6 SLC29A1 SLC2A6 SLC2A8 SLC35A1 SLC35C1 SLC4A7 SLC68A1 SLC7A2 SLCO4A1 SLFN11 SMIM13 SMIM3 SMOX SNAI2 SNX10 SNX18 SNX33 SOCS3 SOD2 SORBS1 SORBS2 SORBS3 SORL1 SPARC SPDL1 SPINT2 SPRED1 SPRY2 SPRY4 SPX SRGN SRI SRPX2 SRSF8 SSC4D ST6GALNAC4 STAC STARD13 STAT3 STC2 STEAP3 STING1 STK10 STK17A STK17B STOM STOML1 STPG1 STRIP2 STS STX11 STXBP1 STYK1 SVIP SYDE1 SYTL2 TACC2 TAGLN2 TANGO6 TANK TAP2 TARBP1 TBC1D2 TBCEL TBL2 TCAF1 TCEAL9 TEAD3 TFPI2 TGFA TGFB2 TGFBI TGM2 THBS1 THSD1 TIPARP TJP2 TLNRD1 TLR3 TLR4 TM4SF1 TM4SF4 TMBIM1 TMEM178B TMEM201 TMEM255B TMEM54 TMEM65 TMEM92 TMSB10 TMSB4X TNFRSF10A TNFRSF10C TNFRSF10D TNFRSF11B TNFRSF21 TNFRSF9 TNFSF10 TNFSF9 TNS3 TPM1 TPM2 TPST2 TRAF3 TRAM1 TRIM14 TRIM22 TRIM47 TRIM6 TRIM9 TRIO TRIP10 TRIP13 TSC22D2 TSEN15 TSPAN13 TSPAN14 TSPAN15 TSPAN2 TSPAN5 TTLL6 TTLL7 TUBB2A TUFT1 TXNDC16 UACA UAP1 UBALD2 UBASH3B UBE2D1 UBE2J1 UBE2L6 UCN2 UHRF1 ULBP2 UNC13B UNC13D UPP1 URB2 USB1 VAMP5 VANGL1 VASP VAV1 VCAM1 VCL VDR VEGFC VSIR WASF3 WDR35 WDR4 WDR54 WIPF1 WRN YBX3 ZBTB38 ZC2HC1A ZC3H12A ZC3HAV1 ZC4H2 ZMAT1 ZMYND19 ZNF217 ZNF22 ZNF286A ZNF436 ZNF488 ZNF566 ZNF670 ZNF703 ZNF783 ZNF8 ZNF816 ZNF85 ZNHIT6 ZP1 ZSWIM4 ZSWIM6 ZYX

Column: NIHMS1501646-supplement-Sup_Table_5.xlsx-Fig1_FigS1-Unnamed_33
Caption: Source data for Fig. 1, 2 and Supplementary Fig. 1 have been provided as **Supplementary Table 5**
Genes (657): ABCB6 ABCC2 ABCC3 ABCC4 ABCD1 ABHD3 ACADS ACO2 ACOT11 ACOT2 ACSL1 ACSS1 ADAMTS3 ADAP1 ADARB1 ADCK1 ADCY5 ADGRA3 ADGRG1 ADGRL1 ADGRL2 ADI1 ADORA1 ADSS1 AFF1 AFG3L2 AFMID AFP AFTPH AIFM1 AK5 AKAP7 AKR1B10 AKR1B15 AKR1C1 AKR1C2 AKR1C3 ALAD ALCAM ALDH1A1 ALDH1A3 ALDH2 ALKBH7 AMBP ANXA9 APBB1IP APOC1 AQP1 AR ARFGAP2 ARHGEF3 ARSL ASB8 ASH1L ASPH ASS1 ATE1 ATP11C ATP1B1 ATP1B3 ATP5F1A ATP5F1B ATP5MC3 ATP6AP1 ATP6V1A B4GALT5 BAZ2B BBS12 BCAR3 BCL2 BCL2L11 BCL2L13 BCL9 BHMT2 BLOC1S3 BMF BORCS7 BTBD7 BTG2 BTRC C1QL3 C1QL4 C2CD4C C5orf24 CA2 CACFD1 CACNA1H CACNA2D3 CAMK2D CAMKK1 CASTOR2 CAVIN2 CBFA2T2 CBX8 CCDC28A CCDC74B CCNG2 CDH16 CDH6 CDK19 CDK5RAP1 CDKL1 CDKL5 CEP85L CERS4 CERT1 CHCHD10 CHDH CHPT1 CHST13 CIC CILP CKB CLCN3 CLCN4 CLCN5 CLDN3 CLIC4 CLN8 CLSTN1 CLU CLYBL CMBL CNTNAP1 CNTNAP3 CNTNAP3B COA3 COA5 COASY COBLL1 COL27A1 COL4A3 COL4A4 COPG2 COQ7 CORO1B COX7B CPEB2 CREBRF CREG1 CRIP2 CRYL1 CTDSPL CTSC CTSD CUX1 CWC25 CX3CL1 CXADR CYBA CYC1 CYP17A1 CYP2C9 CYP4F11 CYS1 DAB2IP DAG1 DBH DDB2 DDIT4 DDX17 DENND3 DGCR6 DHRS3 DIP2B DIPK2A DIRAS2 DNAJB4 DNAJB6 DNM1 DNM2 DNPH1 DOK6 DOLPP1 DPP7 DPYSL5 DTX4 DUSP9 DZIP1L ECH1 ECI1 EFNA5 EGF ELFN1 ELFN2 ELOVL7 EMC10 EMID1 EML4 ENPEP ENTPD5 EPB41L4A EPC1 EPHA4 EPHX1 ERMAP ESPN ETFB EVC EZH1 F2RL1 FADS2 FAM117B FAM151A FAM168A FARP1 FASTKD5 FBRSL1 FBXL5 FBXW10 FECH FGD4 FGFR4 FMNL2 FNDC10 FNIP2 FOXC1 FPGT FRAS1 FRMD3 FRYL FTCD FTH1 FTL FXYD2 G6PD GAA GADD45G GALM GALNT10 GALNT11 GALNT9 GAMT GAS2L3 GATD3 GBE1 GCLC GDPD3 GDPD5 GGA2 GJB1 GK GLMP GLUD1 GLUD2 GNPDA1 GOLM2 GOLPH3L GOT1 GP1BA GPC1 GPD1 GPIHBP1 GPRC5B GPT2 GPX3 GPX4 GRAMD1B GRB14 GRK3 GRK5 GRN GRTP1 GSDMC GSK3B GTF3C6 GUCY1B1 GULP1 H2AC6 H2AZ2 H2BC5 HCN2 HDIP1 HECW2 HELQ HELZ HERPUD1 HEXIM2 HFE HGD HINT2 HIPK2 HIPK3 HMGA1 HMGCL HNF1B HNF4A HOMER1 HPN HS1BP3 HS2ST1 HS6ST1 HSD11B2 HSD17B14 HSPA4L HTR2B HUNK IBA57 ID1 ID3 ID4 IDH1 IFI30 IGF1R IGFBP2 IGFBP7 IL17RB IL6R ILRUN IMPA2 INSR IP6K3 IRF5 IRX3 ISM1 ITM2B ITPK1 IVNS1ABP JADE3 KANK2 KATNA1 KBTBD7 KCNIP3 KCNJ16 KCNJ2 KDM4A KIAA0513 KIAA1671 KIAA1958 KIF12 KIF21A KIF26B KLHDC2 KLHDC8B KLHL14 KLHL24 KLHL4 KMT2C LAMA1 LEAP2 LGALS2 LIAT1 LIN7A LLGL2 LMF1 LRATD1 LRP2 LRP6 LRRC37B MAB21L4 MAF MANEA MAP1LC3C MAP2K6 MAP3K21 MAP4K2 MAP7 MAPKBP1 MAPT MARF1 MBNL1 MCCC1 MCF2L MED18 MEGF6 MEGF9 METRNL METTL9 MIA2 MID1 MIOX MMAA MOB1B MOB3B MPC1 MPC2 MRC2 MSI2 MSRA MTHFR MXD4 MYH14 MYLIP MYOM3 NAGLU NBEAL1 NCKAP1 NCOA2 NDUFA8 NEBL NECTIN1 NEFL NET1 NEU1 NEURL1B NFE2L1 NFIB NFIL3 NFU1 NHERF1 NHSL3 NIPSNAP1 NLGN1 NOTCH1 NOVA1 NOXA1 NPNT NQO1 NR1H4 NR5A2 NRCAM NRTN NRXN2 NUDT16L1 NUPR1 NXPH4 OGDH OGDHL OSBPL8 OSGEPL1 OSGIN1 OSGIN2 OVGP1 PALM3 PANX2 PAPLN PAPPA PARD6B PARS2 PATJ PAX8 PCBD1 PCCA PCSK5 PDE4D PDSS2 PDZD8 PDZK1 PELI2 PGD PGRMC1 PHACTR4 PHF8 PHGDH PHYH PIGV PIK3R1 PIP4K2A PIR PITX2 PLAC8 PLCXD1 PLEKHA5 PLEKHA7 PLEKHH3 PLPP2 PLXDC2 PNRC1 POR PPARGC1A PPL PPM1B PRDM10 PRDM11 PREPL PRKAR2B PRKD1 PRR5 PSAT1 PSPH PTER PTGR1 PTK2 PTPN3 PTPRD PTPRS QPRT R3HCC1 RAB26 RAB3D RAB3IL1 RAB3IP RAB40B RASD2 RASSF8 RBM15 RBM47 RCOR3 RERE RFX7 RGS14 RGS9BP RIDA RIT1 ROGDI RPTOR RRAD RRAGC RRM2 RTN4 RTN4RL1 RTN4RL2 RUFY3 RXRA S100A4 SAMD11 SAMD5 SAP130 SCD SCN1B SELENBP1 SEMA5A SEMA6A SERPINF2 SERTAD3 SESN2 SFMBT2 SGK2 SGPP1 SH3RF3 SHMT1 SHROOM2 SHROOM4 SHTN1 SIK3 SIPA1L1 SLC12A6 SLC17A1 SLC17A3 SLC17A5 SLC18A2 SLC22A11 SLC25A10 SLC25A30 SLC25A42 SLC27A2 SLC29A3 SLC29A4 SLC2A2 SLC33A2 SLC34A1 SLC39A11 SLC39A8 SLC3A1 SLC44A1 SLC47A1 SLC47A2 SLC4A11 SLC4A4 SLC51B SLC5A10 SLC67A1 SLC6A13 SLC7A11 SLC7A6OS SLC7A7 SLCO2B1 SLITRK5 SMIM24 SMTNL2 SNTA1 SNX2 SNX29 SORCS2 SPHK1 SPNS2 SPNS3 SPON2 SPTLC3 SREBF2 SRGAP1 SSBP3 ST3GAL4 STAG3 STX3 SUFU SUMF2 SUOX SWT1 SYNE2 SYNGR4 SYT13 TANGO2 TCEA2 TCF12 TEF TFDP2 TFEC THRA TKT TM7SF3 TMEM37 TMEM81 TMEM86A TMEM86B TMEM87A TMSB4Y TMT1A TMTC3 TNFSF13 TNKS TNRC18 TNRC6B TNS1 TOB1 TOM1 TOMM70 TPD52L1 TPP1 TPST1 TRAPPC9 TRIM16 TRIM2 TSHZ1 TSKU TSPAN33 TSPAN9 TSPYL1 TSPYL2 TTC39A TULP4 UAP1L1 UBE4B UBXN6 UGDH UGT1A6 UGT1A9 UNK USH1C USP13 VAV3 VEGFB VSIG10L VSTM4 WBP1L WDFY3 WDR19 WDR33 WWC3 YOD1 ZBED3 ZBTB3 ZC3H12C ZDHHC4 ZFHX4 ZMAT3 ZMAT4 ZMYM3 ZNF114 ZNF318 ZNF467 ZNF589 ZNF618 ZNF697 ZNF770 ZNF852 ZYG11B

Column: NIHMS1501646-supplement-Sup_Table_5.xlsx-Fig1_FigS1-Fig1G_Genes_whose_H2Aub_binding_in_WT_is_2_5-fold_lower_than_EV
Caption: Source data for Fig. 1, 2 and Supplementary Fig. 1 have been provided as **Supplementary Table 5**
Genes (92): ALG10B ANGPT1 ANXA1 ANXA2 ARHGAP18 BRIX1 C18orf54 CAPS2 CDKL3 CDKN2C CP DPYD ECT2 EIF3H FAF1 FCAMR FLRT3 FPGT G2E3 GEN1 GLRX2 GMNC GNG11 HADHA HADHB HCCS HOOK1 IFI44L IFIT1 IFT74 INTS4 KCTD3 KIAA0825 KIF18A KIFC3 LPXN LRRIQ3 METTL15 MRPS28 MRPS30 NDFIP2 NEIL3 NUMB PHLDB2 PJA2 PKIB PLAA PLS3 POGLUT1 PRRG1 PSD3 PTTG1 PUDP RAD1 RBM20 RBMS2 RICTOR RIN2 RUNX2 SEMA3C SERINC1 SERTAD2 SHLD3 SHROOM3 SLC17A3 SLU7 SMC6 SPCS3 SPP1 SRI STARD3NL SUCO TANK TCEANC TGFBR2 TICAM2 TINAG TM4SF4 TMED7-TICAM2 TNNI3K TRAPPC13 TRIM23 UBE2B UBN2 UGT2A3 UGT2B10 UTP23 VCAM1 VPS41 YIPF5 YTHDC1 ZFP91

Column: NIHMS1501646-supplement-Sup_Table_5.xlsx-Fig1_FigS1-Fig1H_Fig1I_and_Fig1J_Lists_of_BAP1_targets
Caption: Source data for Fig. 1, 2 and Supplementary Fig. 1 have been provided as **Supplementary Table 5**
Genes (335): ABHD2 ABL2 ABLIM3 ACBD7 ACSL4 ACSM5 ADAMTS16 ADAT2 AHR AK3 AKR1B1 AKT3 ALPK2 AMIGO2 AMOTL1 ANKRD1 ANXA1 APH1B APOL1 APOL2 APOL6 ARL4D ATF3 AVPI1 AZIN1 BAAT BAMBI BBS7 BCHE BCL6 BEST3 BIRC3 C12orf75 C1orf116 C21orf91 C3orf52 C5 CALCR CAPN2 CAV1 CCDC112 CCDC149 CCDC85B CCN1 CCN2 CD109 CD44 CD70 CD74 CD83 CDC42EP3 CDCA7 CDH17 CFH CFI CHMP4C CHST10 CHST7 CITED2 CLDN1 CMSS1 CP CROT CRY1 CTNNAL1 CTSS CXCL8 CYB5A CYLD CYRIA DAB2 DDX60 DIAPH3 DKC1 DNAJC6 DNMBP DOP1B DPYD DSCC1 DSP DTL DUSP10 DUSP16 DUSP6 E2F7 EEIG2 EHBP1 EIF2AK4 ELK3 ERI1 ERRFI1 ETS2 EVA1A EXT1 F2 F3 FABP5 FAM114A1 FKBP14 FKBP7 FLYWCH2 FOSL1 FRMD5 FTSJ1 FZD6 GADD45A GALNT7 GBP2 GBP3 GCA GDAP1 GEM GEMIN5 GLI3 GLO1 GNAI1 GNG11 GNG12 GPCPD1 GPD1L HABP4 HACE1 HERC6 HIVEP1 HLA-B HMGA2 HPS3 HSPBAP1 HYCC1 IER3 IER5 IFI16 IFI44 IFI44L IFIH1 IFIT1 IFIT2 IFIT3 IFT56 IFT57 IL1A INPP5F INSIG2 IRS1 ITGA1 ITGB6 JCAD JUN KCTD6 KDM5B KIF18A KLF5 KLF6 KLF7 KMO LACTB LANCL1 LEPROT LHFPL6 LIPH LMCD1 LRIG3 LRP12 LYST MAML2 MAP3K20 MARCHF3 MBOAT1 ME3 MICAL2 MLKL MMD MMP7 MOSPD1 MOXD1 MPZ MR1 MSRB3 MT2A MTMR6 MTUS1 MYADM MYBL1 MYL12A NABP1 NFE2L3 NIPAL3 NMI NMT2 NOC3L NOTCH2 NTN4 NUAK1 OGFRL1 OPN3 OSMR P3H2 PALLD PAM PAPSS2 PARD3B PARP14 PDE1A PGBD1 PHLDA1 PKIG PKP2 PLAAT4 PLAUR PLCB4 PLEK2 PLEKHA8 PLK2 PLOD2 PLSCR1 PM20D2 PMAIP1 PML POLR1F PPM1D PPME1 PPP2R3A PPRC1 PRAG1 PRNP PROS1 PRPS1 PRSS23 PRTG PSD3 PTDSS1 PTX3 PUS7 RAB11FIP1 RAB32 RAB8B RASEF RBMS3 RCAN3 RFXAP RGS2 RGS22 RHOBTB3 RIGI RIN2 RRP12 RRP15 RRS1 RTL8C RUNX2 SAMD9L SAT1 SCN9A SDC4 SEMA3A SEMA3C SEMA4B SERTAD2 SERTAD4 SH2D3A SH2D4A SH3BP5L SHISA2 SHOC1 SHROOM3 SLC19A2 SLC25A24 SLC25A37 SLFN11 SNAI2 SORBS1 SORBS2 SPARC SPDL1 SPRED1 SPX SRI SRPX2 STAC STK17A STOM STOML1 STPG1 TACC2 TANK TBC1D2 TBCEL TFPI2 TGFA TGFB2 TLR3 TLR4 TM4SF1 TM4SF4 TMEM178B TMEM65 TMSB4X TNFRSF10C TNFRSF21 TNFRSF9 TNFSF10 TPM1 TRAM1 TRIM22 TRIM6 TRIM9 TRIP10 TSEN15 TSPAN15 TTLL7 TXNDC16 UACA UAP1 UBE2D1 UBE2J1 UPP1 VAMP5 VANGL1 VAV1 VCAM1 VCL VEGFC WDR35 WRN ZBTB38 ZC2HC1A ZC3HAV1 ZNF217 ZNF286A ZNF436 ZNF488 ZNF566 ZNF670 ZNHIT6 ZSWIM6

Column: NIHMS1501646-supplement-Sup_Table_5.xlsx-Fig1_FigS1-Unnamed_38
Caption: Source data for Fig. 1, 2 and Supplementary Fig. 1 have been provided as **Supplementary Table 5**
Genes (178): ABCC2 ACO2 ADGRA3 ADGRL2 AFMID AFP AK5 AKAP7 AKR1C1 ALCAM ALDH1A1 APBB1IP ASPH ATP5MC3 ATP6V1A B4GALT5 BAZ2B BBS12 BCAR3 BCL2L13 BCL9 BHMT2 CA2 CAMK2D CAVIN2 CCDC28A CDK19 CDKL1 CERT1 CHPT1 CLCN3 CLSTN1 CMBL COL4A3 COL4A4 CPEB2 CREBRF CREG1 CRYL1 CTSC DDIT4 DDX17 DIPK2A DNAJB4 DOK6 EGF EML4 ENPEP ENTPD5 EPB41L4A EPC1 ERMAP FADS2 FBXL5 FMNL2 FPGT FRAS1 FRYL GALM GBE1 GCLC GK GLUD1 GOLM2 GOLPH3L GOT1 GRB14 GUCY1B1 GULP1 HDIP1 HELQ HERPUD1 HIPK3 HOMER1 HS2ST1 HSPA4L HTR2B IDH1 KBTBD7 KCNJ16 KCNJ2 KIAA1958 KIF21A KLHL14 KLHL24 KLHL4 LIN7A MANEA MAP1LC3C MAP2K6 MAP7 MARCHF6 MARF1 MBNL1 MED18 MEGF9 METTL9 MIA2 MMAA MOB1B MOB3B MPC1 MSRA NBEAL1 NCKAP1 NET1 NFE2L1 NFIB NOVA1 NR1H4 NR5A2 OGDH OSBPL8 OSGIN2 PAPPA PARS2 PDSS2 PELI2 PHF8 PHYH PIK3R1 PLAC8 PLEKHA5 PLXDC2 PNRC1 PPARGC1A PPM1B PREPL PRKAR2B PTGR1 RAB3IP RASSF8 RBM15 RBM47 RERE RFX7 RRAGC RTN4 RUFY3 SEMA5A SGK2 SHROOM4 SIK3 SIPA1L1 SLC12A6 SLC17A3 SLC25A30 SLC2A2 SLC39A8 SLC3A1 SLC44A1 SLC4A4 SLC7A11 SLC7A7 SPTLC3 STX3 SWT1 TFEC TM7SF3 TMEM87A TMT1A TMTC3 TNKS TNRC6B TOMM70 TPD52L1 TPP1 TSHZ1 UGT1A9 UNK WBP1L WDR19 YOD1 ZMAT3 ZNF697 ZNF770 ZNF852 ZYG11B
